Gene lists read by software from the paper's tables and supplementary files (Rummagene). Names were converted to human gene symbols, whatever the organism studied; row order is not kept.

Genes (11): HAVCR1, ACTA2, IL1B, TGFB1, ACTB, TNF, COL1A1, LCN2, IL17B, FN1, GAPDH
Column: Table1.docx-1-Gene

Paper: PMC12615172
